Paper: PMC4402532 (part 2 of 2)
Gene lists read by software from the paper's tables and supplementary files (Rummagene). Names were converted to human gene symbols, whatever the organism studied; row order is not kept.

Column: supp_gkv212_nar-03402-v-2014-File004.xlsx-supp_table_2-Unnamed_5
Caption: SUPPLEMENTARY DATA
Genes (519): ABCA7, ACAP3, ACAT2, ACE, ADA2, ADAMTS13, ADCY5, ADI1, AGER, AGMO, AGPAT4, AHNAK2, AHRR, AICDA, AIFM2, AIM2, AK1, AKR1C3, ALDH1A1, ALDH1L1, ALKBH2, AMT, ANKRD13B, ANKRD13D, ANKRD65, ANXA6, ANXA9, AOC3, AP3B2, APOBEC3H, APOLD1, ARHGAP27, ARHGAP30, ARHGAP9, ARHGEF18, ARL1, ARMCX3, ARVCF, ASAP3, ATP23, ATP6V0B, ATP6V1C2, ATP6V1G2, ATP8A2, B4GALT3, BAIAP3, BAX, BCAS4, BCAT2, BCL2L1, BCL3, BEST3, BFSP2, BIK, BLCAP, BMP3, BTG2, BTN3A1, BTN3A2, BTN3A3, C16orf86, C19orf38, C4B, C8orf44-SGK3, CA11, CACNB1, CACNB3, CALR, CAMK2N1, CAMP, CAPN10, CARD16, CASP1, CATSPERQ, CBLN1, CBX7, CCDC180, CCDC24, CCDC74A, CCDC78, CCM2, CCRL2, CCS, CD22, CD27, CD37, CD38, CD3E, CD40, CD48, CD52, CD72, CD79A, CD79B, CD86, CDC25B, CDH15, CDK18, CDK2AP2, CDKN1A, CDNF, CEND1, CEP170B, CHLSN, CHRNA2, CIAO3, CKB, CLDN15, CLHC1, CNPY2, CNPY3, CNR1, COL18A1, COL9A3, COMT, COQ10A, CPNE2, CPNE5, CPT1B, CPTP, CRELD1, CRELD2, CRHBP, CROCC, CRYBB1, CSTA, CYB561D2, CYBA, CYP1A1, CYP2E1, CYP39A1, CYP4F12, CYP4F2, CYSLTR1, DAPL1, DBI, DBN1, DCAF5, DEMA1, DEPP1, DGKA, DGLUCY, DHRS12, DKKL1, DNAH1, DNAJB11, DNAJC28, DNHD1, DNLZ, DNM1, DPYSL4, DUSP26, EBI3, EGFL7, EGFL8, EGFR, EHBP1L1, EMP3, ENKD1, ENO3, EPHB4, EPM2A, ERG28, EVI2B, EXD3, EXOC3L4, FABP6, FADS2, FAM43A, FAM89B, FAM9B, FBLN5, FBRSL1, FBXL19, FBXW12, FCGR2B, FCMR, FCRL1, FCRLA, FGD2, FGFRL1, FHIP2B, FKBP11, FKBP2, FLI1, FLT3LG, FSTL3, GABARAPL1, GABBR1, GALNT17, GBGT1, GCSAM, GDF11, GDPD3, GGT5, GH1, GIMAP2, GIMAP4, GJB4, GLB1L2, GLI1, GLRX, GLT8D1, GMPPA, GMPPB, GNG7, GPC1, GPR162, GPR173, GPR35, GPSM1, GPSM3, GRAP, GRIN2C, GRINA, GSDMB, HDAC7, HES7, HLA-DMB, HLA-DOA, HM13, HMGCS1, HOOK2, HPSE2, HSD17B14, HSD17B6, HSF4, HVCN1, ICAM2, ID3, IFI27L2, IFI6, IGDCC3, IGFBP2, IGFLR1, IGLL1, IKBKE, IL12RB1, IL16, IL21R, IL23A, IL32, IL7R, INHBC, INHBE, ISG20, ISYNA1, ITGAD, ITGB2, ITGB7, JAG2, JAGN1, JSRP1, KATNAL2, KCNN4, KCTD17, KLF13, KLRK1, KRABD3, KRI1, L3HYPDH, LAPTM5, LDHD, LDLRAP1, LEFTY2, LHFPL6, LIME1, LIPI, LITAF, LOC728392, LOC728743, LPAR2, LPAR5, LRCH4, LRG1, LRRC14B, LRRC24, LRRC56, LSS, LST1, LTB, LTBP4, LY6E, LY86, MAMDC4, MANF, MAP3K11, MAP3K12, MCEE, MEIS1, METAP1D, MEX3A, MFAP4, MIMS2, MOCOS, MROH6, MST1, MSTO1, MTERF2, MTSS2, MUC16, MVD, MYC, MYDGF, MYL5, MYLK, MYO18A, MYO9B, MYRF, MZB1, NAT14, NBEAL2, NCF4, NDRG4, NECAB3, NFAM1, NFATC4, NGFR, NIBAN3, NINJ1, NLRP1, NME3, NMRK1, NOX4, NOXA1, NPAS1, NRL, NUDT16, NUMA1, NYNRIN, OR13A1, ORAI2, ORMDL3, OSBP2, OSTC, P2RY8, PACSIN1, PBXIP1, PCBP4, PCED1A, PCGF2, PCSK4, PCSK9, PCYOX1L, PCYT2, PDCD4, PDIA6, PDLIM3, PEAR1, PEMT, PFDN2, PGGHG, PHYKPL, PI16, PILRA, PILRB, PKD1, PLA2G2D, PLA2G4B, PLD4, PLEKHG4B, PLEKHH3, PLPPR2, PLXND1, PORCN, PPCDC, PPIB, PPM1K, PPM1M, PPM1N, PRAF2, PRICKLE4, PRKCG, PRR29, PRXL2B, PSEN2, PSMA8, PTPN22, PUS1, PVRIG, PXDNL, PYHIN1, RAG1, RAG2, RASGEF1A, RASGRF1, RASGRP2, RASIP1, RASL10B, RBM14-RBM4, RBM24, RCSD1, REXO2, RFX1, RHBDF2, RHPN1, RIPOR1, RNF144B, RRBP1, RTN4R, RWDD2B, S100A13, S100A4, S1PR4, SDF2L1, SDR39U1, SEC11C, SEC61A1, SEC61B, SELENOS, SEMA4A, SEMA6C, SERF1A, SH2D3A, SH2D3C, SIT1, SLAMF6, SLC22A5, SLC23A1, SLC25A27, SLC27A3, SLC29A2, SLC2A4, SLC2A6, SLC30A2, SLC33A2, SLC38A10, SLC39A11, SLC39A7, SLC43A2, SLC44A2, SLC50A1, SLC6A16, SMTN, SNED1, SNX15, SOCS1, SOHLH2, SOWAHD, SPACA9, SPATA20, SPI1, SPINK2, SPINT1, SPIRE2, SPN, SPPL2B, SPRR2E, SPTBN2, SREBF1, SRPRB, SSR2, SSUH2, ST3GAL5, ST6GALNAC4, ST6GALNAC6, STARD5, SUSD2, SUSD3, SYP, SYT5, SYTL1, SYVN1, TAC3, TAPBPL, TAS1R3, TBC1D10C, TBKBP1, TCF7, TFEB, TFPT, THBS3, THRSP, TIE1, TLR9, TM7SF2, TMC8, TMCC2, TMED2, TMEM129, TMEM150A, TMEM198, TMEM205, TMEM243, TMEM38A, TMEM52, TMPRSS13, TNFRSF13C, TNFRSF17, TNFRSF25, TNFRSF6B, TNFSF8, TNK2, TNS2, TNS4, TP53I3, TP53INP1, TPCN1, TRIM46, TSC22D4, TSPAN15, TSPAN4, TTC21A, TUBB2B, UBE2J1, UCP2, UNC13D, USHBP1, VIPR2, VPREB1, XPA, YJEFN3, ZDHHC11, ZMIZ2, ZNF362, ZNF385A, ZNF485, ZNF692, ZSCAN30

Column: supp_gkv212_nar-03402-v-2014-File004.xlsx-supp_table_3-Unnamed_1
Caption: SUPPLEMENTARY DATA
Genes (192): A4GALT, ACVR1C, ADAMTS14, ADAMTS17, ADCY1, ADGRG1, ADPRHL1, AFAP1, AGAP1, AHNAK, ALDH1A3, ANO1, ANXA2, APC2, ARHGAP23, ARHGEF10, ARRB1, ARRDC4, ATAD3C, ATP11A, BAIAP2, BCL2A1, BEGAIN, BIN1, BNIP3, C1orf198, C2CD2, CACNA1C, CACNA1H, CASKIN1, CASZ1, CCDC43, CDC42BPB, CDHR3, CNTF, CNTNAP1, COL4A1, COL5A1, CORO2A, CPNE6, CREB3L3, CRMP1, CYP3A5, DAB2IP, DCHS1, DCT, DDI2, DIP2C, DLGAP2, DLL1, DLX2, DMPK, DNAH10, DNAH17, DPF1, DPF3, EDNRB, EML1, ENC1, ENPP6, EPB41L1, EPHA4, EPHB3, FAM53A, FARP1, FBLN1, FCGR2A, FGF18, FNDC1, FOSB, FOXL1, FRMD4A, FSCN1, FZD10, GADD45B, GDAP1L1, GDF2, GDF5, GOLGA7B, GPRC5C, GRIN2A, GRM4, GSG1, HAPLN3, HS3ST2, HSPB1, HUNK, IER3, IER5L, IL6R, IRX4, ISLR2, JAG1, JAM3, KCNMA1, KIAA0513, KIF26B, KIFC3, KLK2, LAMB1, LAMP5, LHX1, LRP2, MACROD2, MB, MICALL1, MLC1, MMP9, MTSS1, MUC20, MUC4, MYT1, NALCN, NAV2, NFASC, NFATC2, NFIX, NHSL3, NID1, NR3C2, OBI1, PCDH1, PDE10A, PDE1B, PDE3A, PKNOX1, PLA2G4C, PLA2G4E, PLAUR, PLXNA4, POLR2A, PTPRT, QKI, RASA3, RASD2, RASGRF2, RBSN, RGS12, RGS9, RIMBP2, RIPOR3, RRAGC, SACK1C, SCIMP, SECTM1, SEMA3B, SEMA4D, SEMA5A, SEMA6D, SEMA7A, SERHL2, SFRP1, SIK2, SIRPA, SLC12A7, SLC12A8, SLC18A2, SLC47A1, SLC6A7, SMURF2, SNX16, SNX9, SORL1, SPNS2, SRC, SV2B, SYNM, SYNPO2, SYTL3, TBC1D10A, TEX29, THBS2, THRA, TIAM1, TJP1, TNFRSF10D, TNRC6C, TNXB, TOB2, TOGARAM2, TPPP, TRARG1, TSHZ2, TTF2, WFIKKN1, WFIKKN2, XKR8, ZCCHC14, ZIC3, ZNF704, ZNF813, ZNF92
